Paper: PMC12675002
Source: Rummagene, which extracts columns of genes from supplementary tables. Genes are given as human symbols even where the study used another organism, and not in the table's order.

Column: thnov16p0952s1.pdf-0-Gene
Genes (14): MMP9, ANGPT1, ANGPT2, CCL4, CCL3, CCL5, COL3A1, MMP3, TIMP1, MMP2, CCR1, CCR3, COL1A1, CCR5
